Paper: PMC4128912
Source: Rummagene, which extracts columns of genes from supplementary tables. Genes are given as human symbols even where the study used another organism, and not in the table's order.

Column: v1.xml-Table_1-Gene; v1.xml-Table_2-Unnamed_1
Genes (6): BPI CD14 LBP LY96 TLR2 TLR4
